Paper: PMC7281527
Gene lists read by software from the paper's tables and supplementary files (Rummagene). Names were converted to human gene symbols, whatever the organism studied; row order is not kept.

Column: cancers-12-01092.nxml--GTPase_Alias
Caption: the expressions of RhoGAP, RhoGEF and RhoGDI mRNA and/or protein expression is found in **Table 3**  RhoGAPs, RhoGEFs and RhoGDIs targeted by microRNAs in cancerRho GAPsARHGAP1ARHGAP5ARHGAP7ARHGAP9ARHGAP10ARHGAP12ARHGAP13ARHGAP18ARHGAP19ARHGAP21ARHGAP24ARHGAP26ARHGAP29ARHGAP37BCRIQGAP1IQGAP2PIK3R1PIK3R2RACGAP1Rho GEFsARHGEF2ARHGEF3ARHGEF6ARHGEF8ARHGEF19ARHGEF25ARHGEF31FGD1FGD4PLD2PREX2RASGRF1SOS1SWAP70TIAM1VAV2VAV3DOCK1DOCK3DOCK4DOCK6Rho GDIsARHGDIAARHGDIB
Genes (11): RHOG RAC3 RHOD RAC2 RHOBTB2 RHOBTB3 RHOB RHOBTB1 RHOC RAC1 RHOA

Column: cancers-12-01092.nxml--Function
Genes (149): ARHGAP27 VAV2 SRGAP2 DOCK1 ARHGAP8 FGD1 CHN2 SRGAP3 AKAP13 DOCK11 ARHGEF33 ARHGEF19 NGEF ARHGEF3 IQGAP3 PLEKHG2 VAV1 ARHGAP44 ARHGAP31 ARHGEF10 ARHGEF16 ECT2 SWAP70 ARHGAP6 PLEKHG5 OBSCN DOCK2 ARHGAP4 ARHGEF7 OPHN1 ARHGAP5 ARHGAP21 KALRN STARD13 ARHGDIG ARHGAP28 ARHGAP23 ARHGAP29 ARHGAP39 ARHGEF39 DOCK5 ARAP3 PIK3R2 FARP1 DOCK4 FGD2 ARHGAP33 FGD3 BCR ARAP1 ARHGEF1 ARHGAP30 ARHGEF15 DOCK7 ARHGEF2 ARHGAP26 FGD5 DEF6 RACGAP1 IQGAP1 ITSN1 STARD8 MYO9B RASGRF1 INPP5F ARHGAP22 ITSN2 ARHGEF26 ARHGEF40 ARHGEF12 PIK3R1 SRGAP1 ARHGAP32 ARHGEF25 ARAP2 FGD4 PLEKHG6 ARHGAP9 FAM13B MCF2 DNMBP ARHGEF17 INPP5B VAV3 MCF2L2 ARHGEF4 RASGRF2 ARHGAP36 ARHGEF6 TIAM1 ARHGEF18 ECT2L ARHGEF37 TIAM2 DOCK3 ARHGAP19 TAGAP ARHGAP35 SOS2 DOCK9 CHN1 RALBP1 PLEKHG3 ARHGEF9 ARHGEF28 ARHGAP15 ARHGAP25 FGD6 ARHGAP45 DOCK8 SOS1 SPATA13 PLEKHG4B SH3BP1 PREX2 ALS2CL ARHGEF10L ARHGDIB ARHGEF5 PLD2 ARHGAP24 DOCK6 ARHGAP11B ARHGEF35 MCF2L PLEKHG7 ARHGAP18 ARHGAP20 PLEKHG4 IQGAP2 PREX1 FARP2 DOCK10 ARHGAP1 ARHGAP17 PLEKHG1 ARHGEF11 GMIP ARHGAP11A NET1 ARHGAP10 ARHGEF38 RAP1GDS1 TRIO ARHGAP42 ARHGAP40 DLC1 ARHGAP12 FAM13A

Column: cancers-12-01092.nxml--Rho_GTPase_Regulator
Genes (43): ARHGDIB ARHGAP1 ARHGAP10 IQGAP2 VAV3 FGD1 ARHGEF3 PIK3R1 VAV2 ARHGAP21 ARHGAP26 STARD13 ARHGAP19 ARHGAP29 ARHGEF6 ARHGAP24 DLC1 TIAM1 DOCK1 RASGRF1 ARHGAP12 DOCK4 ARHGEF2 RACGAP1 ARHGDIA PLD2 BCR SRGAP1 ARHGEF25 NET1 PIK3R2 PREX2 DOCK6 ARHGAP18 DOCK3 SWAP70 FGD4 ECT2 ARHGAP9 SOS1 ARHGAP5 IQGAP1 ARHGEF19
